Paper: PMC10685958
Gene lists read by software from the paper's tables and supplementary files (Rummagene). Names were converted to human gene symbols, whatever the organism studied; row order is not kept.

Column: jitc-2023-007847supp001.xlsx-Table_S5-Unnamed_1
Genes (32): MME, CCL5, CD28, FAP, MRC1, NCAM1, NT5E, PTPRC, CXCL8, CD19, CCL3, CEACAM8, PECAM1, CD68, PTGDR2, CCR6, CCL17, CCR4, CD274, ITGAE, CCL22, ITGB1, PDCD1LG2, CD14, CD27, CCR7, CD86, CD8A, CXCR3, IL3RA, CCL20, CD4
